Paper: PMC8786862
Source: Rummagene, which extracts columns of genes from supplementary tables. Genes are given as human symbols even where the study used another organism, and not in the table's order.

Column: 41598_2022_5129_MOESM2_ESM.xlsx-Sheet1-Table_S1_The_total_number_of_DEGs_from_different_GSE_series_associated_with_Sarcoidosis_SARC_disease
Caption: were identified, of which 263 were up-regulated and 919 were down-regulated genes, respectively (Table **S1**)  Supplementary Information 2
Genes (28): ALOX15B, ALPL, AQP3, CAPN8, CCDC91, CFI, EIF1, EIF3B, ERG28, GDF15, GLDN, HKDC1, LMNA, MFSD2A, MICAL2, MYADM, PGC, PVR, RASEF, RBP4, SFN, SLC11A1, SLC16A5, SNX25, SVIL, WDFY2, WSB1, ZNF431

Column: 41598_2022_5129_MOESM2_ESM.xlsx-Sheet1-Unnamed_1
Caption: were identified, of which 263 were up-regulated and 919 were down-regulated genes, respectively (Table **S1**)  Supplementary Information 2
Genes (190): ABCA1, ADAMDEC1, AEBP2, ANKRD12, ANKRD44, ARHGAP15, ARHGAP18, ATXN1, BCL11A, BCL11B, BCL2, BICD1, BTN3A2, C18orf54, C3orf38, CACNA2D1, CALHM6, CAPS2, CARD8, CBX5, CCDC34, CCL19, CCL3, CCL5, CCNG2, CCR2, CD48, CDH11, CDK6, CHIT1, CRIPT, CSNK1G3, CSTF2T, CXCL11, CXCL9, CYP7B1, DCK, DCP2, DDX60, DENND1B, DGKH, DICER1, DMXL1, DNAJB14, DNAJC3, DR1, DYRK2, EIF1AX, ELK3, ETNK1, EXOC5, FAM171B, FARSB, FCN1, FGFR1OP2, FGL2, FMR1, FOXN2, FRG1, FYB1, GATM, GBP1, GBP2, GBP4, GIMAP2, GIMAP6, GNA13, GNB4, GNG2, GOPC, GPR155, GPR18, GPR27, GUCY1A2, GZMA, HAUS6, HLA-DQB1, HPS3, HS3ST3B1, IFNGR1, IKBIP, IL15, IL7, INPP4B, INTS6, ITGA4, ITM2A, KBTBD6, KCTD12, KLHL28, KLHL5, KLRB1, LAP3, LCORL, LPAR6, LRRC8C, LY75, MAF, MANEA, MARCKS, MDFIC, MEX3C, MGAT2, MMP12, MYBL1, N4BP2, NKTR, NLRC3, NR3C1, NRN1, OSBPL8, OTUD6B, PAPOLG, PARP11, PCGF5, PLEKHF2, PLXNC1, PPA2, PPM1A, PRKACB, PRKAR2B, PRKCB, RASGRP3, RB1CC1, RBM12B, RBMS1, RECQL, RNF138, ROBO1, RSBN1, RUNX2, SACS, SAMD3, SAMD9, SCYL2, SEMA3C, SERPINB3, SGTB, SH2D1A, SLC25A36, SLC30A1, SLC4A7, SLFN5, SOD2, SOS1, ST8SIA4, STAT1, STK4, STXBP5, TAP1, TAP2, TBC1D9, TBL1XR1, TENT2, THAP2, TMCC3, TMEM267, TMF1, TNRC6B, TRERF1, TRIM13, TRMT13, U2SURP, UBE2D1, UBQLN2, UBXN7, UHMK1, VCAM1, WDFY1, WDR11, WIPF1, YIPF5, YME1L1, ZBED8, ZBTB1, ZBTB10, ZCCHC10, ZEB1, ZEB2, ZNF101, ZNF107, ZNF207, ZNF217, ZNF267, ZNF292, ZNF302, ZNF366, ZNF518A, ZNF654, ZNF92

Column: 41598_2022_5129_MOESM2_ESM.xlsx-Sheet1-Unnamed_3
Caption: were identified, of which 263 were up-regulated and 919 were down-regulated genes, respectively (Table **S1**)  Supplementary Information 2
Genes (83): ABCF2, ABTB3, ACADSB, AMIGO2, APBA2, APBB1, ARL10, AXIN2, BEX5, BLK, BNIP3, CAMK4, CD27, CD8B, CENPK, DDX31, DGKE, DGKQ, DMAC1, DUSP2, ENOSF1, EPHA4, EPHX2, FBXO32, GOSR2, GPA33, GPRASP1, GPRIN3, HOXB2, HS3ST3B1, KANK1, KISS1R, KLHDC4, KLHL3, LEF1, LMF1, LMO4, LRATD2, LRRN3, MAN1C1, MLLT3, MTX3, NOC4L, NOG, ORM1, PCED1B, PLEKHB1, POMZP3, POU6F1, PTGR3, PXYLP1, RAPGEFL1, RASGRF2, RETREG1, RIPOR1, RRP15, SCAI, SELENOM, SF3A2, SFXN1, SIRAL2, SLC25A45, SMPD1, SPIN3, TAF4B, TCEA3, THEM4, TNRC6C, TPM2, TRABD2A, TTC12, UBASH3A, USP53, ZFP62, ZNF148, ZNF286A, ZNF540, ZNF548, ZNF677, ZNF691, ZNF827, ZNF84, ZP3

Column: 41598_2022_5129_MOESM2_ESM.xlsx-Sheet1-Unnamed_4
Caption: were identified, of which 263 were up-regulated and 919 were down-regulated genes, respectively (Table **S1**)  Supplementary Information 2
Genes (69): ACTR2, ANKRD11, ANKRD12, AP3D1, ARHGAP18, ATRX, BATF2, BEST1, BOD1L1, BRWD3, C1QA, CCDC186, CDC27, CEACAM1, CHD4, CPNE8, DAPP1, DSTYK, DYNC1H1, EGFR, ELOA, FAM120A, FUS, GBP1, GSN, GYPB, HEMGN, HPS1, IDO1, ILF3, LIMD1, LRRC23, MCM3AP, NEK1, NFATC2IP, OSBPL8, OTUD4, PHC2, PHF3, PPP1R10, PPP1R12B, PRDM1, PRRC2C, PSAPL1, PSME4, RBM17, RIF1, RSF1, SAMD9L, SFSWAP, SMARCC1, SMC3, SMCHD1, SNCA, SPATA24, SYNE2, SYS1, TCF7L2, TET2, TMCC2, TNFAIP2, TRIR, VPS13B, WASF2, WNK1, YPEL2, ZBED6, ZEB2, ZNF641

Column: 41598_2022_5129_MOESM2_ESM.xlsx-Sheet1-Unnamed_6
Caption: were identified, of which 263 were up-regulated and 919 were down-regulated genes, respectively (Table **S1**)  Supplementary Information 2
Genes (14): ADTRP, CAMK4, CCR7, CD28, FHIT, LEF1, LRRN3, NELL2, NOG, PASK, PATJ, RCAN3, SLC16A10, VSIG1

Column: 41598_2022_5129_MOESM2_ESM.xlsx-Sheet1-Unnamed_7
Caption: were identified, of which 263 were up-regulated and 919 were down-regulated genes, respectively (Table **S1**)  Supplementary Information 2
Genes (13): ANKRD22, BACH1, BATF2, CTSG, DHRS9, EPSTI1, ETV7, FCGR1A, GBP1, GBP5, SERPING1, TMEM176A, TMEM176B

Column: 41598_2022_5129_MOESM2_ESM.xlsx-Sheet1-Unnamed_9
Caption: were identified, of which 263 were up-regulated and 919 were down-regulated genes, respectively (Table **S1**)  Supplementary Information 2
Genes (38): ADGRV1, ADHFE1, ALMS1, ANAPC5, ASB5, BNIPL, CANX, CDKL2, CHAD, CLHC1, CNTNAP3, CPLANE1, CTAGE8, CYP39A1, DMD, DRC8, EIF4G2, FILIP1, GPM6B, HNRNPM, ILF2, LIPH, LRRC36, MINDY4, MTURN, NBEAL1, NEGR1, PIP5K1B, PPP1R9A, RTCB, SCGB3A2, SLC6A16, SNRNP200, THRB, TTC21B, TTLL7, ZDBF2, ZNF704

Column: 41598_2022_5129_MOESM2_ESM.xlsx-Sheet1-Unnamed_10
Caption: were identified, of which 263 were up-regulated and 919 were down-regulated genes, respectively (Table **S1**)  Supplementary Information 2
Genes (331): ACOT7, ACP2, ACP5, ADA2, ADAM19, ADGRE2, AIF1, AIM2, ALOX15B, ANKRD22, ANLN, ANPEP, AOAH, APBB1IP, AREG, ARHGAP25, ARHGAP30, ARPC1B, ARRB2, ARSB, BCL2A1, BIN2, BIRC3, BTK, BTLA, C1QA, C1QB, C1QC, CAPG, CCL11, CCL13, CCL18, CCL2, CCL20, CCL3, CCL4, CCL5, CCR7, CD180, CD2, CD226, CD27, CD33, CD37, CD3E, CD3G, CD4, CD48, CD5, CD53, CD68, CD69, CD79A, CD83, CD86, CFL1, CGAS, CHST2, CLEC10A, CLEC4A, CLEC4D, CLEC4E, CLEC4M, CLEC6A, CLEC7A, CNPPD1, CORO1A, COTL1, CPVL, CR1, CSF1, CSF1R, CSF2RA, CSF2RB, CSTA, CTLA4, CTSB, CTSZ, CXCL16, CXCL2, CXCL9, CXCR1, CXCR2, CXCR4, CYBB, CYP27A1, CYP27B1, CYRIB, CYSLTR2, CYTH4, CYTIP, DCANP1, DNASE1L3, DOCK2, DOK2, EGR2, EMILIN2, EPSTI1, EVI2B, FADS1, FADS2, FAM111B, FAM78A, FCER1G, FCGR3B, FCMR, FERMT3, FFAR2, FGD2, FGL2, FGR, FMNL1, FPR1, FPR3, FYB1, GAA, GBP5, GLRX, GM2A, GNGT2, GPR132, GPR18, GPR183, GPR68, GPRIN3, GRN, H1-5, H2BC14, HAVCR2, HCK, HCLS1, HCST, HLA-DMB, HLA-DOA, HLA-DPB1, HLA-DQA1, HLA-DQA2, HLA-DQB1, HLA-DRA, HLA-DRB5, HMOX1, HSD11B1, HVCN1, ICAM3, IDO1, IFI30, IFITM1, IFNGR2, IGFLR1, IGSF6, IKZF1, IKZF3, IL10RA, IL12RB2, IL17RA, IL1B, IL1R2, IL1RN, IL21R, IL27RA, IL2RA, IL2RB, IL2RG, IL6, INPP5D, IRF1, IRF4, IRF8, ITGAL, ITGAM, ITGAX, ITGB2, ITGB7, JAK3, JUNB, KCNAB2, LACTB, LAIR1, LAPTM5, LCP1, LCP2, LHFPL2, LILRA6, LILRB1, LILRB2, LILRB3, LILRB4, LIMK1, LIPA, LIPG, LRRC25, LSP1, LST1, LY96, LYN, MAN2B1, MCOLN2, MCUB, MILR1, MKI67, MNDA, MPEG1, MPP1, MT-ATP6, MTHFD2, MYO1F, MYO1G, MZB1, NCAPG, NCF1, NCF2, NCF4, NCKAP1L, NEK6, NFAM1, NFKBIE, NLRP3, NNMT, NPL, NR1H3, OSMR, P2RX7, P2RY10, P2RY12, P2RY13, P2RY8, PARVG, PIK3AP1, PIK3CG, PILRA, PLA2G2D, PLAU, PLAUR, PLBD1, PLBD2, PLEK, PLEKHO1, PLEKHO2, PLTP, PRDM1, PSTPIP2, PTAFR, PTGDS, PTPRC, QPCT, RAC2, RASAL3, RASSF4, RENBP, RGS1, RGS18, RGS2, RIPK2, RNASE6, RND1, RPL10, RRM2, RUMY2, S100A8, S100A9, SAMSN1, SCIMP, SDC3, SELL, SELPLG, SEMA4D, SERPINE1, SH2D1A, SHCBP1, SIGLEC10, SIGLEC9, SIRPB1, SLA, SLAMF1, SLAMF6, SLAMF7, SLAMF8, SLC15A3, SLC16A6, SLC1A3, SLC2A6, SLC31A2, SLCO2B1, SNX10, SOCS3, SOD2, SP140, SPI1, SPINK5, SPN, ST3GAL2, STK17B, SYK, TAGAP, TAP1, TAP2, TASL, TBXAS1, TCIRG1, TCN2, TFEC, TGFB1, TGFBI, THBS2, THEMIS2, THY1, TIFAB, TIGAR, TIMP1, TLR6, TLR8, TMEM150B, TMEM176A, TNFAIP2, TNFRSF1B, TNFRSF9, TNFSF13B, TNFSF8, TNIP3, TOP2A, TTYH3, TYMP, TYROBP, UBD, WARS1, WDFY4, XCL1, XCR1, ZFP36, ZNF385A, ZPR1

Column: 41598_2022_5129_MOESM2_ESM.xlsx-Sheet1-Unnamed_12
Caption: were identified, of which 263 were up-regulated and 919 were down-regulated genes, respectively (Table **S1**)  Supplementary Information 2
Genes (11): ANAPC5, CCR7, DDX3Y, EIF1AY, GDI2, GZMK, HNRNPC, LEF1, MAMDC2, TSHZ2, UTY

Column: 41598_2022_5129_MOESM2_ESM.xlsx-Sheet1-Unnamed_13
Caption: were identified, of which 263 were up-regulated and 919 were down-regulated genes, respectively (Table **S1**)  Supplementary Information 2
Genes (14): AHSP, ALAS2, ANKRD22, AREG, ARG1, CANX, DEFA4, EPB42, MMP9, OR1E1, PF4V1, RTCB, SELENBP1, TCN1

Column: 41598_2022_5129_MOESM2_ESM.xlsx-Sheet1-Unnamed_15
Caption: were identified, of which 263 were up-regulated and 919 were down-regulated genes, respectively (Table **S1**)  Supplementary Information 2
Genes (47): ACKR3, ADAMTS1, ADGRE1, ADGRE3, ALDH1A2, AR, ARHGAP24, AZU1, C8B, CEACAM1, CEACAM21, CEACAM8, CPE, CR1, CRH, CYP3A5, DSP, DTNA, FBN1, FOLR3, HOXB6, ICAM4, ICOS, IFI44L, IGF1, ITSN1, JAKMIP2, KBTBD11, KCNAB1, LIN7A, LSAMP, MYB, NEO1, PDGFD, PLAAT1, PTGER3, PTX3, SLC19A3, SNAI2, SOBP, STON1, TMEFF1, TRHDE, TRPC6, VLDLR, XK, YES1

Column: 41598_2022_5129_MOESM2_ESM.xlsx-Sheet1-Unnamed_16
Caption: were identified, of which 263 were up-regulated and 919 were down-regulated genes, respectively (Table **S1**)  Supplementary Information 2
Genes (200): A2M, ABLIM1, ACAP1, ADAM19, ADAMDEC1, ADARB1, ADORA3, AMPD3, ANXA6, ARID5B, ARL4C, ATP2A3, BASP1, BCL11B, BCL2, CADM1, CCL13, CCL18, CCL5, CCL8, CCND2, CCR5, CCR6, CD2, CD226, CD24, CD247, CD28, CD38, CD3D, CD3E, CD3G, CD48, CD6, CD8A, CD96, CDH1, CHI3L1, CHN1, CLC, CLEC2D, CLIC5, CLU, CORO1A, CPA3, CSGALNACT1, CST7, CTSK, CXCL10, CXCL11, CXCL9, CXCR3, CXCR4, CXCR6, CYBRD1, CYP1B1, DOCK9, DPP4, DUSP2, DUSP4, EEIG1, ELK3, ELOVL6, EMP1, F2R, FASLG, FCGR2B, FKBP11, FLT3LG, FPR3, FYN, G0S2, GABBR1, GCH1, GNLY, GPR171, GPR18, GPR183, GPX3, GZMA, GZMB, GZMH, HLF, HOPX, HSD11B1, IDO1, IFITM1, IFITM2, IFNG, IGFBP7, IL12RB2, IL18R1, IL18RAP, IL1R1, IL21R, IL26, IL2RB, IL32, IL6, INPP4B, ISG20, ITK, ITM2A, JCHAIN, KLRB1, KLRC1, LBH, LCK, LDLR, LEF1, LGALS2, LGMN, LILRB5, LTB, LY9, MAP3K7CL, MARCKS, MMP12, MREG, MSMB, MYO7A, NCOR2, NELL2, NKG7, OXCT1, PDE4D, PERP, PLA2G7, PLEKHO1, PLXNC1, PPP1R16B, PRF1, PRKCB, PRKCQ, PROM1, PSTPIP1, PSTPIP2, PTPN7, PTPRCAP, PVRIG, QPCT, RASGRP1, RASGRP3, RASSF2, RCAN2, RGL1, RHOBTB3, RHOF, RIPOR2, RNASE1, RNASE6, RUNX3, S100B, SDC2, SELENOP, SERPINB9, SERPINF1, SH2D1A, SH2D2A, SIK1, SLAMF1, SLAMF7, SLC38A1, SLC39A8, SLC7A5, SNCA, SPOCK2, ST6GAL1, ST8SIA1, ST8SIA4, STAT4, STK17A, STK26, SYNE1, SYNE2, SYNE3, SYNGR3, TACSTD2, TENT5C, TGFBR3, TLR3, TMEM176A, TMEM176B, TNFRSF25, TNS1, TPSAB1, TPSB2, TRAF3IP3, TRAT1, TRIB2, TSPAN13, TSPAN5, TUBA4A, UBASH3A, VAMP5, VCAM1, XCL1, YME1L1, ZAP70, ZEB1

Column: 41598_2022_5129_MOESM2_ESM.xlsx-Sheet2-Table_S2_The_respective_miRNAs_target_key_regulators; 41598_2022_5129_MOESM2_ESM.xlsx-Sheet3-Unnamed_1
Caption: were identified, of which 263 were up-regulated and 919 were down-regulated genes, respectively (Table **S1**)  Supplementary Information 2
Genes (6): CCR6, CD33, CTLA4, FLT3LG, ICOS, ITGA4

Column: 41598_2022_5129_MOESM2_ESM.xlsx-Sheet3-Unnamed_3
Caption: were identified, of which 263 were up-regulated and 919 were down-regulated genes, respectively (Table **S1**)  Supplementary Information 2
Genes (65): AR, ASH2L, BACH1, CTCF, DMRT1, EP300, ERG, ESR1, EWSR1, FLI1, FOXA2, FOXO3, FOXP1, FOXP3, GATA1, GATA2, HNF4A, HOXB4, HTT, IKZF1, IRF1, IRF8, KLF4, MECOM, MITF, MYB, MYBL2, MYC, NACC1, NANOG, NR0B1, OLIG2, PAX3, PBX1, POU5F1, PPARD, PPARG, PRDM14, RCOR1, RELA, RUNX1, SCLY, SMAD4, SMARCA4, SOX11, SOX17, SOX2, SOX9, SPI1, SRF, SRY, STAT1, STAT3, STAT4, STAT5A, SUZ12, TAL1, TBP, TBX3, TBX5, TCF4, TP53, VDR, XRN2, ZNF281

Column: 41598_2022_Article_5129.nxml--TFs
Caption: KRs;, among them, five transcription factors were identified with the highest interaction degree ≥ **3**  The transcription factors of key regulatorsRUNX1PPARDSTAT3PAX3SMAD4
Genes (5): PAX3, PPARD, RUNX1, SMAD4, STAT3
